Paper: PMC4432827
Source: Rummagene, which extracts columns of genes from supplementary tables. Genes are given as human symbols even where the study used another organism, and not in the table's order.

Column: 12974_2015_320_MOESM1_ESM.docx-0-Unnamed_0
Genes (21): CALCA CCL1 CCL17 CCL5 CXCL10 CXCL11 CXCL13 CXCL9 IL10 IL13 IL17A IL1RN IL2 IL27 IL3 IL4 IL5 IL6 IL7 TIMP1 TREM1

Column: 12974_2015_320_MOESM1_ESM.docx-0-Unnamed_1
Genes (11): CCL11 CCL17 CCL3 CCL4 CCL5 CXCL1 CXCL11 CXCL12 CXCL2 CXCL9 ICAM1
